Paper: PMC12831187
Source: Rummagene, which extracts columns of genes from supplementary tables. Genes are given as human symbols even where the study used another organism, and not in the table's order.

Column: ehaf602_supplementary_data.pdf-78-DNMT3A
Genes (13): DNMT3A GNAS GNB1 IDH1 JAK2 KRAS PPM1D RAD21 SF3B1 SMC1A SMC3 SRSF2 TET2
